Paper: PMC7266346
Source: Rummagene, which extracts columns of genes from supplementary tables. Genes are given as human symbols even where the study used another organism, and not in the table's order.

Column: pone.0225485.s008.docx-0-Unnamed_0
Caption: ACTB, RPL13A and EF1A genes were used as endogenous genes for normalization. Primer sequences (**S1 Table**)  List of primers and probes sequences.(DOCX)  Click here for additional data file
Genes (25): VEGFA, ACTB, TXN, RPL13A, PRDX6, GAPDH, PRDX1, GPX7, GPX4, GLRX, GPX3, BGLAP, GLRX3, SOD2, NANOG, GSR, HIF1A, CAT, GLRX5, PRDX4, SOX2, TXN2, SOD1, PRDX3, POU5F1
